Paper: PMC10914608
Source: Rummagene, which extracts columns of genes from supplementary tables. Genes are given as human symbols even where the study used another organism, and not in the table's order.

Column: 41380_2023_2251_MOESM1_ESM.pdf-14-COX15; 41380_2023_2251_MOESM1_ESM.pdf-14-COX15_1
Genes (24): ATP5MC2, COX7C, NDUFS7, COX7B, COX5B, PPA1, COX6B1, COX8A, ATP6V1C2, ATP5ME, UQCRQ, COX11, COXFA4L2, COX8C, NDUFV3, NDUFB7, ATP6V1A, NDUFB6, COX7A2L, COX7A1, NDUFB9, ATP5F1D, COX7A2, ATP5MF

Column: 41380_2023_2251_MOESM1_ESM.pdf-15-NDUFA8; 41380_2023_2251_MOESM1_ESM.pdf-15-NDUFA8_1
Genes (24): UQCRC2, ATP5MC1, SDHD, NDUFB5, COXFA4, ATP6V1G2, NDUFV1, NDUFS5, CYC1, NDUFAB1, COX5A, PPA2, ATP6V1F, NDUFA9, UQCRC1, ATP6V1E1, NDUFA6, COX17, ATP6V1D, UQCRFS1, ATP6V0D1, NDUFA2, SDHA, ATP6V1B2

Column: 41380_2023_2251_MOESM1_ESM.pdf-16-ATP5C1; 41380_2023_2251_MOESM1_ESM.pdf-16-ATP5C1_1
Genes (22): NDUFB3, SDHB, NDUFS3, NDUFS6, ATP5PB, ATP6V1C1, ATP6V1H, NDUFS2, ATP5MC3, ATP5F1A, NDUFA5, COX4I1, NDUFB2, ATP5F1B, ATP6AP1, NDUFS4, ATP5PF, COX6C, ATP6V1G1, NDUFB1, NDUFA7, UQCRH

Column: 41380_2023_2251_MOESM1_ESM.pdf-17-NDUFA1; 41380_2023_2251_MOESM1_ESM.pdf-17-NDUFA1_1
Genes (10): NDUFA10, UQCRB, ATP5PO, NDUFS1, SDHC, NDUFV2, NDUFC1, ATP5MG, ATP5PD, NDUFC2

Column: 41380_2023_2251_MOESM1_ESM.pdf-22-PROBE
Genes (19): ALKBH3, ERCC1, MSH6, MPG, XPC, POLH, DDB1, ALKBH2, FANCG, DDB2, POLQ, MSH3, APTX, TDG, XPA, FEN1, MSH2, ERCC4, OGG1

Column: 41380_2023_2251_MOESM1_ESM.pdf-22-GENE
Genes (18): OGG1, FEN1, FANCG, MSH2, TDG, POLH, ERCC1, XPC, ERCC4, APTX, DDB2, XPA, POLQ, ALKBH1, DDB1, MSH3, MPG, MSH6

Column: 41380_2023_2251_MOESM1_ESM.pdf-24-Unnamed_0
Genes (15): RIPK3, CXCL10, IFNA8, ZBP1, ADAR, RIPK1, CHUK, IKBKG, IKBKB, IFNA6, CCL4, NFKBIA, CCL5, IFNA1, TBK1

Column: 41380_2023_2251_MOESM1_ESM.pdf-24-Unnamed_1
Genes (22): POLR1D, TBK1, CCL5, POLR3D, PYCARD, POLR3GL, POLR3G, NFKBIA, POLR1C, RIPK1, CCL4, IKBKG, CHUK, RIPK3, ADAR, IFNA1, IFNA8, ZBP1, IKBKB, CXCL10, POLR3K, IFNA6

Column: 41380_2023_2251_MOESM1_ESM.pdf-26-TICAM1; 41380_2023_2251_MOESM1_ESM.pdf-26-TICAM1_1
Genes (25): IFNA8, CTSK, SPP1, FOS, IFNA21, FADD, PIK3R5, MAP2K2, TLR8, RELA, TNF, CASP8, CD86, CD40, CXCL8, TLR2, IL12A, TLR4, IL12B, IL6, TLR1, PIK3CD, IFNAR1, MAPK13, CD80

Column: 41380_2023_2251_MOESM1_ESM.pdf-27-IFNA1; 41380_2023_2251_MOESM1_ESM.pdf-27-IFNA1_1
Genes (28): MAPK10, TOLLIP, MAP3K8, PIK3CA, MAPK11, IKBKG, IKBKB, MAPK8, MAP3K7, CCL5, CD14, MAPK14, IFNA6, MAP2K4, TLR3, CCL4, PIK3R3, CXCL10, TLR7, LY96, TLR6, NFKBIA, MAPK1, CHUK, RAC1, CXCL9, CXCL11, LBP

Column: 41380_2023_2251_MOESM1_ESM.pdf-28-PIK3CB; 41380_2023_2251_MOESM1_ESM.pdf-28-PIK3CB_1
Genes (13): MAPK9, STAT1, JUN, TBK1, RIPK1, IFNAR2, TRAF3, TRAF6, NFKB1, AKT3, PIK3R1, MAP2K6, MAP2K1
